Paper: PMC8280529
Source: Rummagene, which extracts columns of genes from supplementary tables. Genes are given as human symbols even where the study used another organism, and not in the table's order.

Column: mmc5.docx-0-Gene
Caption: Multimedia component 5
Genes (5): COL1A1 COL3A1 GAPDH IVL KRT10
